Paper: PMC8402160
Gene lists read by software from the paper's tables and supplementary files (Rummagene). Names were converted to human gene symbols, whatever the organism studied; row order is not kept.

Column: pharmaceuticals-14-00728.nxml--Gene
Caption: normal controls. Primers used to identify both targets and reference genes are catalogued in **Table 1**  Primer listGAPDHFASnFABP4AdiponectinUCP1DIO2PRDM16LEPTIN
Genes (5): DIO2 FABP4 GAPDH PRDM16 UCP1
